Gene lists read by software from the paper's tables and supplementary files (Rummagene). Names were converted to human gene symbols, whatever the organism studied; row order is not kept.

Genes (16): EGR1 ELK1 ELK4 ETS1 GATA3 HNF4A IRF3 IRF4 MAFK MAX POU2F2 RXRA SP4 SRF TCF7 TF
Column: supp_gku117_nar-03321-met-k-2013-File008.xls-Table_S3-Comparison_of_PBM_and_HT-SELEX_models_on_in_vivo_binding_prediction
Caption: Supplementary Data

Paper: PMC4005680
